Paper: PMC7539682
Gene lists read by software from the paper's tables and supplementary files (Rummagene). Names were converted to human gene symbols, whatever the organism studied; row order is not kept.

Column: v1.xml-Table_2-Gene
Genes (10): ABCA1 PTCD3 ZNF263 MMRN1 FGFR2 POLR1A TBK1 VWA3B TIGD7 CNGA3
